Paper: PMC5434113
Gene lists read by software from the paper's tables and supplementary files (Rummagene). Names were converted to human gene symbols, whatever the organism studied; row order is not kept.

Column: fnbeh-11-00091.nxml--Unnamed_0
Caption: anxiety as well as other emotional behaviors (Chang et al., 2010; Barson et al., 201**3**)  Kruskal-wallis test of significance of caloric intake and change in body weight during the 7-day HFD challengeP49P50P51P52P53P54P55
Genes (5): ARHGEF7, SRFBP1, TP53, ZNF398, GTF2H4
